Paper: PMC10926146 (part 2 of 8)
Gene lists read by software from the paper's tables and supplementary files (Rummagene). Names were converted to human gene symbols, whatever the organism studied; row order is not kept.

Column: mmc1.xlsx-Mesenchymal-List_of_driver_genes_in_mesenchymal_subtype_GBM
Genes (1318): AASDH, ABCA13, ABCA4, ABCA6, ABCA8, ABCB4, ABCB5, ABCB8, ABCC4, ABCC8, ABCC9, ABCG2, ABI3BP, ABL1, ABTB1, ABTB3, ACACA, ACER2, ACKR1, ACSM2A, ACSM2B, ACTL7B, ACTL9, ACTN1, ACTR8, ACVRL1, ADAM12, ADAM22, ADAM28, ADAMTS12, ADAMTS2, ADAMTS20, ADAMTSL1, ADAP1, ADARB2, ADCK1, ADCY2, ADD1, ADD2, ADGRE2, ADGRE3, ADGRF5, ADGRG4, ADGRG6, AFDN, AFF2, AFM, AGAP2, AHNAK, AHNAK2, AICDA, AIDA, AIF1, AIFM1, AKAP17A, AKR1C2, ALDH1A1, ALDH1L2, ALG1, ALOX12B, ALPK1, ALPK3, AMER3, AMPD1, AMPH, AMZ2, ANGPT4, ANGPTL5, ANK1, ANK2, ANKRD30B, ANKRD33, ANKRD36, ANKS1B, ANO2, ANO7, AOX1, AP1B1, AP3D1, APBA1, APBB1, APC, ARFGEF3, ARHGAP15, ARHGAP25, ARHGAP45, ARHGEF10, ARHGEF28, ARHGEF7, ARID1B, ARIH1, ARMC3, ARSD, ASB4, ASIC3, ASPM, ASTN1, ASXL1, ASXL3, ATF7IP, ATG4D, ATG5, ATM, ATP11A, ATP11B, ATP11C, ATP13A2, ATP2A3, ATP2B3, ATP2C2, ATP8A1, ATP8B4, ATRX, AXL, B3GALNT1, B3GNT2, B4GALNT3, BAIAP2L1, BARD1, BAZ2A, BCAR3, BCL11A, BCL2A1, BCL2L13, BCL2L14, BFSP1, BLTP1, BOD1L1, BPIFB3, BRCA1, BRD4, BRSK1, BRWD1, BSN, BTK, BTN3A2, C8B, CABP1, CABYR, CACNA1D, CACNA1E, CACNA1G, CACNA1H, CACNA1I, CACNA1S, CACNA2D1, CACNB3, CADM2, CADPS, CADPS2, CALCOCO1, CALN1, CAMK1, CAMSAP2, CAND2, CAPS2, CARMIL2, CASK, CASKIN1, CASP10, CASS4, CBARP, CCDC138, CCDC141, CCDC178, CCDC180, CCDC22, CCDC33, CCDC60, CCDC66, CCDC9B, CCHCR1, CCL14, CCSER1, CD163, CD36, CD37, CD5L, CD6, CD84, CD8A, CD99L2, CDC42BPG, CDH18, CDH23, CDH5, CDH7, CDH9, CDHR3, CDK7, CDYL2, CELF4, CENPE, CENPF, CEP350, CFAP20DC, CFAP299, CFAP47, CFAP97, CFHR4, CHD4, CHD5, CHD8, CHGB, CHN2, CHP2, CHRM2, CHRNB3, CHRNB4, CHST5, CIMAP1A, CIT, CKAP5, CLASP1, CLCN6, CLDN6, CLIC5, CLIP1, CLNK, CMBL, CNKSR1, CNN2, CNTLN, CNTN1, CNTNAP3, COBL, COBLL1, COL11A1, COL12A1, COL18A1, COL1A1, COL24A1, COL4A4, COL4A5, COL4A6, COL6A2, COL6A3, COL6A5, COLEC12, COLGALT1, CPAMD8, CPS1, CPT1A, CRACD, CRLF1, CRTAC1, CRYBG2, CSAG1, CSF2RA, CSF2RB, CSKMT, CSMD2, CSMD3, CST7, CT45A2, CTAG2, CTAGE1, CTBP2, CTIF, CTNNA2, CTNND2, CTTN, CUL1, CX3CR1, CXorf65, CYC1, CYLC2, CYP3A5, CYP4A11, CYP4B1, CYP4F3, DAB2IP, DCAF12L2, DCHS2, DCX, DDC, DDI1, DDX11, DDX17, DDX25, DDX4, DDX60, DEFB118, DENND1A, DENND2A, DENND4C, DGKI, DHX30, DHX34, DHX40, DICER1, DIP2A, DLEC1, DLG4, DLGAP4, DMBT1, DMBX1, DMD, DMGDH, DNAAF9, DNAH1, DNAH10, DNAH11, DNAH17, DNAH2, DNAH3, DNAH5, DNAH7, DNAH8, DNAJC6, DNASE1L1, DNM2, DNMBP, DOCK10, DOCK2, DOCK7, DOCK8, DPEP1, DPP10, DRD5, DROSHA, DSC2, DSG2, DST, DSTYK, DUS4L, DYTN, E2F7, EAPP, EBF1, ECM2, EDA, EDARADD, EFNB2, EGFLAM, EGFR, EHMT2, EIF2AK3, EIF3L, ELAPOR2, ELMO1, ELN, EML2, EML5, ENO3, ENPP2, EP400, EPB41L3, EPB42, EPC1, EPHA1, EPHA6, EPHB1, EPS15, EPX, ERCC1, ERCC6L, ERG, ERMARD, ESR1, ESRRB, ETV5, EVI2B, F13A1, F8, FADS6, FAM13A, FAM13B, FAM181A, FAN1, FANCD2, FAT1, FAT2, FAT4, FBLIM1, FBLN2, FBN2, FBXL17, FBXL18, FBXL19, FBXO22, FBXO31, FCRL3, FCRLA, FEZ2, FGA, FGD1, FGD2, FGD3, FGD5, FGF18, FGFR3, FILIP1, FILIP1L, FIS1, FKBP10, FKBP6, FKBP9, FLG, FLI1, FLNA, FLNB, FLRT1, FLT1, FLT4, FN1, FOSB, FOXD4L5, FOXJ1, FOXP2, FRAS1, FSTL1, FSTL4, FXR2, G6PD, GABRA3, GABRA5, GABRB2, GABRB3, GADL1, GAK, GALNT8, GANAB, GAREM1, GBP5, GC, GCA, GCK, GDPD2, GDPGP1, GEMIN4, GEMIN8, GFPT1, GGT5, GHSR, GIGYF2, GIMAP5, GJB3, GKN1, GLS, GOLGA1, GOLGA3, GOLGA6L10, GPBAR1, GPN1, GPR137, GPR148, GPR15, GPR153, GPR161, GPR17, GPR32, GPR45, GPRASP2, GRAMD1B, GRAMD2B, GRB10, GRHL3, GRIA2, GRIK3, GRIP1, GRK3, GRM3, GRM4, GRM5, GRM8, GZMB, H2BC1, H2BW1, HASPIN, HCAR1, HCK, HCLS1, HCN1, HCRTR1, HCRTR2, HDAC2, HEATR3, HEATR5A, HECTD4, HECW1, HELB, HERC1, HERC2, HGFAC, HGSNAT, HHIPL1, HIF1A, HIPK2, HLA-DOA, HMCN1, HNF1A, HNF1B, HNF4A, HNRNPF, HNRNPR, HOMEZ, HRH2, HS3ST4, HSPA8, HSPG2, HTR1E, HUWE1, HYDIN, HYI, IARS1, ICAM1, ICOSLG, IDUA, IFI16, IFRD2, IFT56, IGF1, IGFN1, IGSF10, IGSF22, IL1R1, IL1RN, IL27, IL31RA, IL4I1, IL5RA, ING1, INPP5A, INSRR, INTS6L, IPO11, IPO9, IRAG1, IRS4, ISCU, ISLR, ITGA4, ITGAD, ITGAX, ITGB2, ITGB3, ITGB4, ITIH3, ITPR1, ITPR3, ITPRID1, ITSN1, JADE1, JADE2, JAG1, JAK3, JCAD, JHY, KALRN, KARS1, KASH5, KAT5, KATNIP, KAZN, KBTBD2, KCNB2, KCNK10, KCNK9, KCNN2, KCNQ5, KCNT1, KCNT2, KCNV1, KCTD7, KDM2B, KDM4E, KDM7A, KDM8, KEL, KIAA0825, KIAA1210, KIAA1549, KIAA1958, KIF13A, KIF16B, KIF18B, KIF1A, KIF21A, KIF21B, KIF5B, KIF7, KIRREL1, KIRREL2, KIT, KLF7, KLHL13, KLHL20, KLHL34, KLHL4, KLHL5, KLKB1, KLRC2, KLRC3, KMT2A, KMT2C, KMT2D, KPRP, KRAS, KRT12, KRT84, KRTAP10-10, KRTAP19-1, KRTAP19-3, KRTAP20-2, KSR2, LAIR1, LAMB4, LAMC3, LARP1B, LAS1L, LCAT, LCK, LCT, LEKR1, LILRA1, LILRA6, LILRB3, LILRB5, LIPI, LMAN2L, LMNTD1, LMO7, LMTK1, LONRF3, LPAR1, LRBA, LRIF1, LRIG1, LRP1B, LRP3, LRP5, LRP8, LRRC31, LRRC43, LRRC75A, LRRIQ1, LRRK1, LSM14B, LTK, LYST, LZTR1, MADD, MAG, MAGEB10, MAGEB2, MAGEB6, MAGEC2, MAGEE1, MAML3, MAP1S, MAP3K1, MAP3K19, MAP3K6, MAP3K7CL, MAP3K9, MAP4K1, MAPKBP1, MAST1, MAST4, MATN2, MATN4, MATR3, MBD1, MCF2, MCHR2, MCM2, MCM7, MDC1, MDP1, MEAK7, MECOM, METTL25B, MFSD12, MGAM, MGAT5B, MIA3, MICAL2, MID2, MKS1, MMD2, MMEL1, MOB3C, MOV10L1, MPDZ, MPPED1, MROH7, MS4A1, MS4A14, MS4A3, MS4A6A, MS4A7, MST1R, MTA3, MTMR1, MTNR1B, MUC16, MUC20, MUC3A, MUC4, MUC5B, MUS81, MXRA5, MYCBPAP, MYCN, MYH13, MYO1H, MYO3A, MYOCD, MYOM1, MYOM2, MYSM1, NADSYN1, NALCN, NAPB, NBEAL2, NCAN, NCAPH2, NCKAP1L, NCKIPSD, NCR1, NDST3, NDST4, NEB, NEBL, NECAB2, NECTIN4, NEDD8-MDP1, NEK3, NELL1, NF1, NFX1, NHLRC2, NIPAL4, NIPBL, NLRP12, NLRP7, NLRP8, NLRP9, NMRK2, NOBOX, NOL6, NOL9, NOP56, NOX4, NPIPA5, NPIPB6, NPLOC4, NPRL2, NR0B1, NR1H4, NR2F2, NRF1, NRK, NRXN1, NSUN7, NTNG2, NTRK3, NUDT11, NUP214, NWD1, NYNRIN, OBSCN, OCA2, ODAD2, ODF2, ODF2L, ODF4, OGG1, OGT, OLFML2A, OLIG2, OOEP, OPN4, OPN5, OPRM1, OR10A3, OR10A6, OR10G2, OR10J1, OR1B1, OR1N2, OR2A2, OR2F2, OR2L13, OR2L8, OR2M3, OR2T6, OR2Z1, OR4C46, OR51D1, OR51T1, OR52J3, OR52R1, OR5A1, OR5H2, OR5K1, OR5K4, OR5M9, OR5P2, OR5T3, OR5W2, OR8B4, OR8J3, OTOP2, OTUD5, OXSM, P2RY2, P2RY8, P4HTM, PABPC4, PACS1, PALM2AKAP2, PAN3, PAOX, PAPOLB, PAQR3, PARP12, PASK, PAX4, PCBP3, PCDH11X, PCDH11Y, PCDH18, PCDH19, PCDH20, PCDHA1, PCDHA10, PCDHA2, PCDHA3, PCDHA4, PCDHA8, PCDHB11, PCDHB13, PCDHB2, PCDHGA1, PCDHGA4, PCDHGB1, PCDHGB3, PCDHGC3, PCLO, PDE2A, PDE3A, PDE4DIP, PDP2, PDZD7, PDZRN3, PEAK1, PEAR1, PEG3, PEX11A, PFKFB3, PGA4, PGA5, PHACTR2, PHF12, PHF20, PHF8, PHKA1, PHLDA2, PHLDB2, PHRF1, PI4K2A, PIAS1, PICALM, PID1, PIK3C2B, PIK3C2G, PIK3CA, PIK3CD, PIK3R1, PIP5K1B, PITX2, PKHD1, PKHD1L1, PLA2G7, PLAG1, PLB1, PLCB1, PLCD1, PLCE1, PLCG2, PLCL1, PLD2, PLEC, PLEK2, PLEKHG2, PLEKHG4B, PLEKHM3, PLXNA4, PLXNB3, PMFBP1, PNISR, PNKD, PNMA5, PNMA8B, PNPLA7, POF1B, POLR1B, POLR3D, POLRMT, POM121, POM121C, POM121L12, POTEC, POTEE, POTEF, PPARGC1B, PPEF1, PPEF2, PPFIA2, PPM1L, PPP1R10, PPP1R21, PPP1R3A, PPP2R1B, PPP4R1, PRAG1, PRDM13, PRDM15, PRDM7, PRDM9, PREP, PREX1, PREX2, PRIMA1, PRKDC, PRKG2, PRKX, PRMT2IP, PRMT8, PROX2, PRP4K, PRPS1L1, PRPSAP1, PRR12, PRR16, PRRT1, PRSS3, PRSS35, PRSS48, PSD3, PSD4, PSG1, PSG8, PTEN, PTK2B, PTPN12, PTPN6, PTPRA, PTPRB, PTPRD, PTPRF, PTPRK, PTPRM, PTPRN2, PTPRR, PTPRT, PTPRU, PTPRZ1, PUDP, PUM1, PYGB, PYHIN1, QTMAN, RAB11FIP2, RABGEF1, RADX, RAI1, RAPGEF6, RAPH1, RASAL2, RASSF6, RBFA, RBFOX1, RBM44, RBM47, RBMXL2, RBP3, RC3H2, RDH8, RELN, REPIN1, REPS2, RETN, REV3L, RFPL2, RGL3, RGPD3, RGPD8, RGR, RGS22, RGS4, RGS9, RHBDL3, RIBC1, RIMBP2, RIMBP3, RIMS2, RIN3, RIPOR1, RNF17, RNF213, RNF43, ROS1, RPA4, RPGR, RPS6KA5, RPSA2, RREB1, RSKR, RSPH6A, RTKN2, RUFY3, RUNX1T1, RYR2, SACS, SAGE1, SAMHD1, SARDH, SARS2, SASH1, SBK2, SCAND3, SCARB1, SCGB1C1, SCN10A, SCN5A, SCN7A, SCN9A, SCNN1B, SCNN1D, SCRN3, SDK2, SEC14L3, SEC16A, SEC63, SECISBP2L, SELE, SEMA3C, SEMA6D, SERAC1, SERINC4, SERPINA1, SERPINA11, SERPINA3, SERPINB13, SERPINB5, SERPINE1, SETBP1, SETD2, SEZ6L2, SFTPC, SGK1, SGO2, SHANK3, SHTN1, SIGLEC6, SIGLEC8, SIN3A, SIPA1L1, SIPA1L2, SIRT5, SKAP2, SKOR1, SLC12A5, SLC14A2, SLC22A5, SLC25A39, SLC27A1, SLC2A1, SLC2A14, SLC2A2, SLC30A3, SLC34A3, SLC35B3, SLC35F5, SLC45A4, SLC46A2, SLC4A10, SLC4A2, SLC4A4, SLC9A3, SLC9A8, SLC9C2, SLCO2B1, SLCO5A1, SLF1, SLIT1, SLIT3, SLMAP, SMAD3, SMAGP, SMARCA4, SMG5, SNAP25, SNAP91, SNX14, SOAT1, SOCS5, SOHLH1, SON, SORCS1, SORCS3, SOX3, SOX6, SPAG16, SPAG5, SPATA31D1, SPATS2L, SPG11, SPHKAP, SPPL2A, SPRY4, SPSB1, SPTBN1, SPTBN4, SRGAP1, SRGAP3, SRPRA, SRRM4, SSH1, SSTR4, ST6GAL2, ST8SIA3, STAG2, STAMBPL1, STAT5A, STXBP5L, SUN3, SUPT20H, SVEP1, SVOPL, SYCE1, SYDE2, SYNE1, SYNE2, SYNE3, SYNM, SYT16, SYTL4, TAFA5, TAS1R2, TAS2R41, TBC1D22A, TBC1D3C, TBC1D3H, TBC1D8, TBC1D8B, TBC1D9, TBK1, TCF7L2, TCHH, TDP2, TDRD9, TEC, TEK, TEKT5, TERT, TES, TEX11, TG, THRB, THSD7B, TIMCC, TJP3, TLCD5, TLL1, TLR8, TM9SF4, TMC4, TMEM131L, TMEM132D, TMEM144, TMEM156, TMEM164, TMEM255A, TMPRSS15, TMPRSS3, TMPRSS6, TNKS, TNPO3, TP53, TP63, TPD52L3, TPO, TPRN, TPST2, TPTE2, TRABD2A, TRAF1, TRAK1, TREML2, TREX2, TRIM26, TRIM43, TRIM49, TRIM5, TRIM50, TRIM51, TRIM55, TRIM58, TRIM6, TRIM6-TRIM34, TRIM72, TRMT44, TRPC1, TRPC3, TRPC4, TRPC7, TRPM1, TRPM3, TRPM6, TRPM8, TRPS1, TRPV4, TRRAP, TSKS, TTC17, TTF2, TTLL13, TTN, TUBB1, TUBB4A, TUT7, TXNDC2, TXNRD1, TYRO3, UBA1, UBE2O, UBE3B, UBE4B, UBR4, UGGT2, UGT2B10, UGT2B7, ULK4, UMOD, UNC13B, UNC13D, UNC5A, UNKL, USH1G, USH2A, USP11, USP35, USP42, USP45, USP49, USP6, USP9X, UVRAG, VCX3B, VHL, VIRMA, VPS13A, VPS50, VPS72, WDR47, WDR64, WDR74, WDR86, WDR88, WFDC8, WIF1, WNK2, WNK3, WNK4, WSCD2, XCL1, XDH, XK, XRCC5, YY1AP1, ZBBX, ZBED1, ZBTB37, ZC3H11D, ZC3H12B, ZC3H13, ZCCHC12, ZDBF2, ZFC3H1, ZFHX3, ZFHX4, ZFP30, ZIC3, ZIC4, ZNF208, ZNF248, ZNF28, ZNF3, ZNF318, ZNF366, ZNF37A, ZNF391, ZNF429, ZNF445, ZNF483, ZNF496, ZNF534, ZNF625, ZNF644, ZNF667, ZNF668, ZNF676, ZNF688, ZNF692, ZNF697, ZNF780B, ZNF792, ZNF81, ZNF860, ZNF875, ZNF98, ZPBP, ZPLD1, ZSCAN29

Column: mmc1.xlsx-Proneural-List_of_driver_genes_in_proneural_subtype_GBM
Genes (1101): A1CF, AADACL4, AASDH, ABCA12, ABCA13, ABCA6, ABCA8, ABCB4, ABHD14A-ACY1, ABL2, ABR, ACE, ACIN1, ACO1, ACOT12, ACOXL, ACP6, ACSL3, ACSM4, ACY1, ADAM22, ADAM28, ADAM7, ADAMTS14, ADAMTS16, ADAMTS2, ADAMTS3, ADAMTS7, ADAMTS8, ADAMTS9, ADCY5, ADD1, ADGRD1, ADGRV1, ADH1A, ADRA2B, AFF2, AGAP2, AGMO, AHNAK, AK9, AKAP11, AKAP6, AKAP9, AKR1A1, ALDH18A1, ALDH1A2, ALLC, ALPG, AMBRA1, AMPD2, ANKRD26, ANKRD30A, ANO2, AOX1, AP2M1, AP3B1, APBB1, APOB, APPL1, AQP10, AQP7, ARFGEF3, ARFIP1, ARHGAP32, ARHGAP42, ARHGAP45, ARHGEF10, ARHGEF18, ARID1B, ARMC5, ARMC6, ARMC8, ARSG, ART1, ASAH1, ASB10, ASIC2, ASTN2, ASZ1, ATF7, ATF7IP, ATM, ATP11A, ATP2B2, ATP2B3, ATP2C1, ATP6V1C2, ATP7A, ATRX, ATXN2, ATXN7, AVL9, B4GALNT3, BAHD1, BAIAP3, BAP1, BBS9, BCL11A, BCL6B, BCOR, BCORL1, BIN1, BIN2, BLTP3A, BLTP3B, BMP15, BPTF, BRCA2, BRIP1, BRIX1, BTBD3, BUB1B, BUD13, C1QTNF6, C1orf141, C3, C6orf118, C8orf34, CACNA1A, CACNA1C, CACNA1E, CACNA2D1, CACNB3, CACNG3, CALCA, CALHM2, CALR3, CAMK1D, CAPN15, CARMIL2, CASP1, CASP10, CASR, CBFA2T2, CBS, CCDC120, CCDC146, CCDC17, CCNE2, CCR3, CD101, CD163, CD163L1, CD209, CD22, CD33, CD7, CD8B, CDH23, CDH7, CDHR1, CDKL5, CDKN1A, CELSR1, CEP170, CEP350, CFAP161, CFAP20DC, CFAP47, CFHR4, CHD7, CHD8, CHD9, CHEK1, CHEK2, CHM, CHN2, CHRND, CHST5, CHSY3, CIITA, CIMIP2C, CITED1, CKM, CLASP2, CLCNKB, CLEC4C, CLNK, CLOCK, CLPSL1, CLSTN3, CLYBL, CNTN3, CNTN5, CNTNAP4, CNTNAP5, COL11A1, COL16A1, COL17A1, COL18A1, COL1A2, COL28A1, COL3A1, COL4A5, COL6A3, COL6A5, COL6A6, COPG1, COQ10B, COXFA4, CPN2, CPS1, CPSF6, CR1L, CRACDL, CREB3L3, CRELD1, CRISP3, CRTAC1, CRTC2, CSDE1, CSN1S1, CSNK1A1, CSTF1, CTHRC1, CTNND2, CTSG, CTTNBP2, CTU2, CX3CR1, CXADR, CXCL12, CXCR1, CYLC1, CYLC2, CYP2E1, CYP3A5, CYP46A1, CYP4B1, CYP4F12, CYP4F3, CYP4Z1, DAB2IP, DAPK1, DAXX, DCAF12L1, DCAF12L2, DCLK1, DCUN1D4, DDIT3, DDX11, DDX6, DEFB125, DENND2C, DENND4C, DENND6A, DES, DHRS2, DIS3, DISP3, DKK2, DLD, DLEC1, DLG5, DLX3, DMD, DMRTB1, DNAAF1, DNAH1, DNAH11, DNAH17, DNAH8, DNAH9, DNAI4, DNAJB4, DNAJC13, DNAJC22, DNAJC4, DNAJC5B, DNM2, DOCK3, DOCK8, DPYD, DQX1, DSC3, DSG3, DSG4, DSP, DST, DTNA, DYNC1I1, DZIP1L, ECE2, EEF1AKMT1, EFHC2, EFNB2, EGFR, EGR2, EIF3H, EIF4G1, ELAPOR2, ELK3, ELMO2, ELN, ELOVL7, EML2, EML5, ENAM, ENG, ENPEP, ENPP2, EP400, EPHA1, EPHA10, EPS8L1, ERICH3, ESPL1, ETNK1, EVA1A, EXPH5, EYA1, F11R, FABP7, FADS3, FAM120A, FAM135B, FAM193A, FAM234B, FAM47B, FAM47C, FAT2, FAT3, FBN2, FBXL12, FBXO24, FBXO31, FBXO43, FBXO8, FCHO2, FCRL1, FCRL2, FDPS, FGA, FGFR4, FILIP1, FLG, FLG2, FLNA, FLNB, FOXJ2, FOXN3, FOXO1, FRAS1, FREM2, FRMD3, FRMD6, FUS, GABRE, GAD1, GAL3ST4, GALE, GALNT13, GAPDH, GARIN5A, GATA6, GATAD2A, GCC1, GEMIN8, GFM2, GGTLC1, GHSR, GIGYF2, GLRA2, GNAT3, GOLGA3, GON4L, GPR132, GPR179, GPRASP3, GRAMD2A, GRB7, GREB1, GRHL3, GRIK1, GRIN3B, GRIP1, GRIPAP1, GRM4, GRM7, GRM8, GSDMA, GTF3C1, GUCY2F, GZMB, HAUS7, HCK, HCN1, HCRTR1, HEATR4, HECTD4, HECW1, HELZ2, HERC1, HFE, HFM1, HHIPL1, HHIPL2, HIF1A, HIPK2, HLA-DMB, HLA-DOA, HLA-G, HMGCLL1, HMOX1, HNF4A, HNRNPU, HRNR, HS3ST6, HSPA1L, HSPG2, HTR3E, HUWE1, HYDIN, IBA57, IDH1, IFNAR2, IFT172, IFT38, IGFN1, IGHMBP2, IL15RA, IL16, IL21R, IL22, IL32, IL6, ILF3, INHBE, INO80B, INPP5J, INPP5K, INTS5, IQSEC3, IRS4, ISLR, ITGAD, ITGB4, ITGB8, ITSN1, ITSN2, IWS1, JAG1, JAK3, JMY, KANK1, KCNA10, KCNB2, KCNC2, KCNE1, KCNH5, KCNK16, KCNK4, KCNN2, KCNRG, KCNT1, KCNU1, KCTD18, KCTD19, KCTD7, KDM5C, KDM6A, KDM6B, KEL, KIAA0232, KIAA1210, KIAA1217, KIDINS220, KIF15, KIF18A, KIF4B, KIF5C, KIF6, KIFAP3, KIR2DL4, KIT, KLF17, KLHL34, KLK5, KLRG1, KMT2C, KMT2D, KPNA2, KPRP, KRT15, KRT27, KRT31, KRT9, KRTAP10-2, KRTAP12-4, KRTAP4-9, LACTB, LAMA2, LAMA3, LANCL3, LARGE2, LAS1L, LCK, LCT, LGI2, LGR6, LHFPL3, LIMK2, LLGL2, LMBRD1, LMO7, LPXN, LRFN5, LRP11, LRP2, LRRC15, LRRC31, LRRC40, LRRC43, LRRC56, LRRIQ1, LRRK1, LRRK2, LTBP1, LTBP2, MAB21L4, MACF1, MAG, MAGEB16, MAGEB18, MAGEC1, MAGI1, MAP2, MAP2K3, MAP3K1, MAP3K15, MAP4K2, MAPK1, MAPK1IP1L, MAPKBP1, MARF1, MAST4, MATN4, MCM3, MCOLN3, MDC1, MDH1B, MDM4, MECOM, MED12, MED12L, MED22, MEGF6, MFAP3L, MFSD2A, MGAM, MICAL2, MIGA1, MKS1, MLH3, MMP13, MMP19, MMRN2, MOCS1, MOGAT3, MON1B, MORC4, MOV10L1, MPO, MPP7, MRE11, MROH7, MROH8, MROH9, MS4A8, MSH4, MST1R, MTA2, MTCP1, MTHFD1L, MTHFR, MTSS1, MUC16, MUC2, MUC4, MUC5B, MUTYH, MXRA5, MYBBP1A, MYCBP2, MYH1, MYH11, MYH13, MYH7B, MYLK4, MYO18A, MYO1B, MYO7B, MYO9A, MYO9B, MYOCD, MYOZ3, MYT1L, NAAA, NALCN, NAP1L2, NBEA, NBPF9, NCALD, NCKAP5, NCMAP, NCOA1, NDRG1, NDUFV2, NEB, NEDD1, NEDD4L, NELL2, NEU2, NEU4, NEUROG2, NEXN, NFATC2, NFATC4, NICN1, NKD2, NLRC5, NLRP2, NLRP4, NLRP7, NMUR2, NOC3L, NOTCH3, NPAP1, NPAS3, NPIPA5, NPR2, NPY5R, NR2C1, NR4A3, NSUN5, NTRK1, NUP88, NXN, OBSCN, ODAD2, ODF2L, ODF4, OGDH, OR10A3, OR10S1, OR10Z1, OR1D5, OR2H1, OR2L13, OR2L8, OR2T34, OR2V2, OR2W3, OR4A16, OR4D5, OR4K2, OR4S1, OR4S2, OR51G1, OR52M1, OR52R1, OR56A3, OR5I1, OR5K4, OR5L1, OR5M3, OR6F1, OR6K2, OR8D4, OR8I2, ORAI2, ORC3, ORC5, OSBP2, OTOA, OTUD4, OTX1, OXSR1, P2RY8, P3H1, P3H2, P4HTM, PABPC3, PANX2, PAOX, PAQR4, PARD3B, PARG, PARN, PAX2, PAX3, PC, PCBP3, PCCA, PCDH11X, PCDH15, PCDH19, PCDH20, PCDH7, PCDHA1, PCDHA10, PCDHA11, PCDHA3, PCDHA7, PCDHB13, PCDHB3, PCDHB6, PCDHGA2, PCDHGA8, PCDHGB2, PCLO, PCNX1, PCNX2, PCNX4, PCSK2, PCSK6, PDE1C, PDE3A, PDE4B, PDE4C, PDE4DIP, PDGFD, PDGFRA, PDGFRB, PDZRN4, PEG3, PFKFB4, PFKM, PGLS, PHACTR2, PHACTR4, PHF12, PHF5A, PHLDB3, PHTF2, PIGO, PIK3CA, PIK3CG, PIK3R1, PIR, PKD2L2, PKHD1, PLB1, PLCG2, PLCXD3, PLD4, PLEC, PLEKHG1, PLEKHG2, PLEKHG6, PLG, PLXNA4, PLXNB2, PLXNB3, PMFBP1, PNMA8A, PNPLA6, POLE2, POLR2B, POLR3D, POPDC2, POU2AF1, PPA2, PPFIA4, PPFIBP1, PPIC, PPL, PPP1R3A, PPP2R3A, PPP4R2, PPP4R3A, PRDM12, PRDM9, PRKDC, PRMT9, PROKR2, PSG5, PSG8, PSMB8, PSMD2, PTCD2, PTEN, PTPRB, PTPRC, PTPRF, PTPRS, PTPRT, QRFP, R3HDM2, RAB28, RABGEF1, RALGDS, RASEF, RASSF9, RAVER1, RB1, RB1CC1, RBBP6, RBMS3, RBMXL1, RCAN1, RECQL5, REEP6, RELN, RET, RETNLB, RGL4, RGS12, RGS22, RHBDD2, RIF1, RILP, RIMBP2, RIMS2, RIPOR3, RMP64, RNF111, RNF157, RNF213, RNF5, RNPEP, ROCK2, RORC, RPE, RPL36A, RPL36A-HNRNPH2, RPL7A, RPN2, RPRD1B, RPS6KC1, RSL1D1, RTF2, RTL8B, RUFY2, RUFY4, RXFP1, RYR2, RYR3, S100A7A, S1PR4, SACK1A, SACK1H, SAMD7, SAMSN1, SBF1, SBSN, SCAF11, SCAMP5, SCN9A, SCNN1G, SCYL1, SDC2, SEC31A, SEC62, SECISBP2L, SEL1L3, SEMA3C, SEMG1, SERPINA11, SF1, SF3B2, SFTPB, SGK1, SGSH, SH2D3C, SH3RF2, SHCBP1L, SHOC1, SIGLEC6, SIPA1L3, SKIC2, SKP2, SLC12A2, SLC13A2, SLC15A1, SLC17A9, SLC1A6, SLC22A25, SLC25A52, SLC28A1, SLC35D4, SLC35G3, SLC44A3, SLC4A5, SLC52A3, SLC6A19, SLC9A4, SLCO5A1, SLCO6A1, SLIT3, SMARCD2, SMC1B, SMG1, SMG8, SMYD3, SNAP47, SNTB1, SNX16, SNX18, SNX7, SNX9, SOAT2, SOCS6, SORCS2, SOX4, SPACA1, SPAM1, SPATA31D1, SPOCK3, SPTA1, SPTBN1, SPTLC3, SRGAP1, SRPK1, SRPK3, SRRM1, SRSF11, SRSF3, SSR2, ST6GAL2, STAB1, STARD4, STARD8, STPG1, STXBP1, STXBP5, SUCLG1, SUN3, SUPT6H, SURF4, SVOPL, SYNE1, SYT13, SYT16, SZT2, TACC1, TAF1, TAF2, TAF6, TAL1, TAS2R9, TBC1D8, TBX5, TBXAS1, TCF4, TCN1, TDRD7, TEAD1, TEKT4, TENM2, TENM4, TET3, TFAP2C, TFEC, TGFA, THADA, THOC2, THSD7B, TIAM2, TIE1, TLE4, TM2D1, TMEM126B, TMEM132A, TMEM214, TMEM217, TMEM255A, TMEM63A, TMPPE, TMPRSS7, TMTC1, TNK2, TNRC18, TNXB, TOE1, TOGARAM2, TOMM70, TP53, TP63, TPD52, TPTE2, TRAF2, TRAK1, TRAPPC12, TRIM10, TRIM13, TRIM33, TRIM34, TRIM51, TRIM6-TRIM34, TRIM73, TRIML1, TRIP10, TRIP12, TRPA1, TRPC7, TRPM1, TRPM5, TRPS1, TRPV5, TRRAP, TSBP1, TSC2, TSGA13, TSHZ2, TTC39A, TTLL7, TTN, TUBA4A, TUT1, TYK2, UBR4, UGGT2, UGT1A1, UGT1A10, UGT1A3, UGT1A4, UGT1A5, UGT1A6, UGT1A7, UGT1A8, UGT1A9, UGT3A1, UNC13A, UNC13C, UNC79, UPF1, UQCC4, UQCRC1, URGCP, USH2A, USP35, USP38, USP6, USP9X, UTRN, VAMP5, VARS2, VAV2, VEPH1, VIT, VNN1, VPS8, VSIG2, VSTM2A, VWF, WDR1, WDR13, WDR72, WDR90, WIPF1, WNK2, WRN, WWC2, XKR9, YY1AP1, ZBBX, ZBP1, ZBTB4, ZBTB44, ZC3H11A, ZCCHC2, ZDBF2, ZDHHC8, ZFP57, ZFP64, ZIC1, ZMYM3, ZNF142, ZNF174, ZNF181, ZNF184, ZNF208, ZNF23, ZNF233, ZNF28, ZNF285, ZNF317, ZNF407, ZNF429, ZNF493, ZNF496, ZNF518B, ZNF540, ZNF544, ZNF57, ZNF609, ZNF618, ZNF638, ZNF646, ZNF658, ZNF701, ZNF721, ZNF776, ZNF790, ZNF813, ZNF814, ZRANB3, ZSCAN18, ZSWIM3
